Paper: PMC7653142
Gene lists read by software from the paper's tables and supplementary files (Rummagene). Names were converted to human gene symbols, whatever the organism studied; row order is not kept.

Column: tlcr-09-05-1940.nxml--Mutated_genes
Caption: the prediction of functional effects of all the variants was verified by PolyPhen-2 analysis (**Table 5**)  SMO mutationsKDRBAP1, TP53, FBXWBAP1PTCH1–
Genes (10): BAP1, CDKN2A, KDR, LATS2, NF2, PTCH1, REV3L, SMO, TERT, TP53
